Paper: PMC1810562
Gene lists read by software from the paper's tables and supplementary files (Rummagene). Names were converted to human gene symbols, whatever the organism studied; row order is not kept.

Column: 1471-2105-8-58.nxml--Test_ID
Caption: by the most frequent coding codon in the species. In the first comparison (Figure 1**3**)  Comparisons of EasyBack with TIP and BACKTRANSEQ based on the percentages of amino acids correctly decodedYWHAGYWHAEHIST4H4TBPSOD2MYH9TYRHBA2HBBFGARPL36ARPS6KA1NP_438418.1
Genes (12): FGA H4C16 HBA2 HBB MYH9 RPL36A RPS6KA1 SOD2 TBP TYR YWHAE YWHAG
